Paper: PMC8804344
Gene lists read by software from the paper's tables and supplementary files (Rummagene). Names were converted to human gene symbols, whatever the organism studied; row order is not kept.

Column: Table3.xlsx-sheet_1-Gene
Caption: Click here for additional data file
Genes (2472): FLG2, CEP76, BMP2K, KRT12, PGS1, GOLGA6D, AGAP6, S100B, MTSS1, NALF2, KMT5B, ANO3, TNRC18, ANKMY2, CCDC22, KRTAP5-3, ERAP1, ZNF595, TTC9B, NWD1, HSD17B10, MORC4, MPDU1, GLE1, CELA1, SMG1, UNC13B, TBX21, TRIM67, KCTD3, CMTM8, ATAD3B, IQCE, RARS1, ADCY1, GPSM1, TGFBR2, ZNF212, NBPF3, CAMK2G, KPNA4, LRRTM3, MICAL1, PABPC4, HECTD4, PHACTR3, GLIPR1L2, MOAP1, DYNC2I1, CTCFL, NSMCE2, FBF1, OR4K2, OR52J3, TTLL8, VPS28, PRAMEF4, TUBGCP6, HCRT, CIAO2A, KMT2D, ADAM29, USH1C, DNAH1, TECTA, PKP2, GOSR2, IGLL1, ZAP70, CAGE1, PEX5L, KCNK9, RBKS, FABP12, UBTF, ADARB1, BPIFA2, CD163L1, RALGAPA2, ALDH16A1, DOCK1, XPNPEP3, CDH11, HS6ST1, EPB41L1, TRPV3, NBEAL2, POGZ, TBC1D31, ZNF500, DNHD1, MS4A10, AMBRA1, BRF2, MAP2K3, SPDYE4, PRRC2B, LRRC27, OR2G6, PHEX, MKNK1, PKIG, ZNF569, STMN2, VCPIP1, USH2A, ADAMTS14, MUC4, TBC1D21, OR9K2, LRRC10, OR8G1, TMEM121, CERS4, CLK3, ZNF462, ASPSCR1, LOC400499, SSTR5, CCSAP, MTHFD1L, PDCD6, FGB, SP7, TTLL3, KALRN, SALL3, PTGIS, LSAMP, GALNT15, CLK4, SLC8A1, MED15, PAMR1, IGF2R, AHNAK2, ZNF728, SLC29A1, SIRPD, CDH22, SCD5, CDH19, CEP104, PDE4DIP, CASD1, ATF7IP, CYP4F8, OBSCN, COL6A6, NRXN1, BRSK2, XKR4, KIF21B, URAD, IFT52, SLC35G3, SCAPER, VGLL3, HOXA3, FBXO27, GOLGA6L2, CLASP1, C2CD4A, LRRC32, IFITM3, PRB4, TMPRSS6, SRCAP, COL4A3, SLCO3A1, MYO1H, ALK, TEDC1, GOLGA5, FADS3, WNK1, FBXO30, OR2T8, DPM2, STK3, SIPA1L1, HEG1, PRSS3, OR4D1, GNPAT, OSBPL3, SLC4A3, ACSS1, DCAF12L1, OR2T1, PCNT, TDRD5, APLP1, KMT2C, BTBD19, MACC1, ACTR3B, ZNF493, BZW2, C1RL, ATE1, TOM1, MLH3, SOX7, DZIP3, FBXO41, PLPP4, ARHGAP23, GALNT14, RPS6KA5, LILRB1, KBTBD11, TXNIP, PODXL, CLCN2, SHKBP1, NMRAL1, MIER3, DNAJC14, TPPP, OR10X1, ZNF235, PPP1R15B, CDKN2A, LDLR, CDON, METTL5, COL7A1, CD8B, CD53, ANKRD11, RGPD4, GAPDHS, PIGT, YLPM1, ASIC1, EFCAB13, CARD11, APH1A, TECPR2, SLC1A5, ZNF74, ATXN1, ETFA, CDHR4, OR52A1, INO80E, CPS1, ZNF705G, NANOGNB, KIF1A, CCDC80, ARHGEF10, CDH20, MUC12, AACS, DUOXA1, IRS1, NALF1, ZFYVE19, KLHL22, MN1, ARMCX3, ADCY2, OLAH, HABP2, CXCR2, FBN3, NPR1, ITGA5, FAM219B, DUSP6, PIK3CA, ZNF470, OR56B1, PSTPIP1, FRAT1, DCK, PCDHB14, ERVV-1, PRAMEF6, ALDOA, MC4R, VPS53, PRICKLE3, TRIO, SLC39A12, RAD54L2, RLIM, ACAN, WDFY4, ZNF185, HRNR, NOTCH1, PCDHB4, CCDC88B, SMTN, DYNC1I1, NFYC, LAPTM4B, SLC9A2, SETD5, MYO5B, HAUS1, VILL, CTDSP1, NCOR2, MAGEF1, GRAMD4, CLIP4, ACACA, ZNF224, SEMA3E, DRD5, IGFBP3, SHISA7, SELENON, MED14, OR2T2, ID3, JAK2, ABL2, AXL, STAC2, PACRG, MUC19, OR4C15, BRCA1, LRP12, GEMIN2, BEST1, SMC1A, SLC35F5, MEF2A, C10orf88, PAPPA2, OR7E24, SCAI, CES1, ZNF385A, KANK3, MPDZ, PRRT3, SEMA3A, MEPCE, FBLN2, DCLK2, MUC6, COX6A2, PRAMEF17, PCCB, CDC42BPG, PCDHA8, KCNA5, CHRNA2, SEC16A, NAV2, CSNK2A1, SHISAL1, SRPK2, DLX6, FANCD2OS, NCAPG2, ZSCAN20, TEAD4, TMEM176B, MAML3, SLITRK2, ME2, FRS2, ASCC1, NLRP7, TBXA2R, RAI14, SCD, SEMA6C, ZNF710, ADGRL4, UNC45B, MVP, CA5A, UNC13A, SNX29, POLR2G, HDAC4, PAK1, TPCN1, ACE2, KLHL7, NOP14, NPDC1, LCN2, EGLN3, L1CAM, KCTD1, RND1, PEX39, ZFAT, MTX2, FOXD4L3, MTG1, ITIH2, AGFG1, RASGRF2, MKRN1, ARL8B, MUC3A, KRT8, KCNMA1, PTPRA, NUP210L, PDHA1, RETREG2, MYOF, PTPRZ1, ZNF285, CRACR2A, AKR1B15, HEATR5A, CGRRF1, B2M, NLGN4X, ALDH1B1, MYO1B, RBM14, PALD1, TAS2R30, TOP6BL, COQ2, SLC9A8, NOL4L, ZNF233, SORCS3, GPAT2, POLD4, DCAF4L2, MEGF10, DNAH5, CLMN, MBTPS2, PWWP2A, CMIP, CDK5R1, TLN1, UBFD1, CACNG5, NOL8, CPA2, CYTH4, TMSB15A, PLEKHO1, ADCY6, NR4A3, HNRNPU, GFUS, CACNA1E, SGK1, PTBP2, RAPGEF4, TRIM49, FBXW5, USPL1, CSGALNACT2, MCM5, TMEM132E, UBR1, RANBP3, ADGRB1, LYRM4, ODAD1, AHNAK, CDHR2, ACCS, SYT6, HDAC2, NCEH1, AP5B1, PLRG1, SZT2, DOCK2, TAF1L, KRTAP4-7, PHF20, NLRP3, LTBP4, DNAH8, PSG6, SAFB2, LRRN2, SRCIN1, PGD, ALMS1, CEACAM21, LTK, FSTL4, ZNF669, ONECUT3, GOLGA8K, RCN3, OR2T27, LGALS9B, MAN1C1, C7, BICC1, GCSAML, RALGDS, SNTB1, CDC42BPB, MVD, TBC1D3B, TRPM1, PTPRF, KRT10, FBXL7, SFTPB, JCAD, ZNF541, AGO4, KLF2, FERMT1, TMEM169, CELSR1, UNC5A, PTRH1, C4orf50, OR5H1, SPINT2, ZFPM2, ZNF737, WWC1, ATP2B4, ATP13A5, WDR90, PRAMEF14, MED13, WDR20, SBNO2, ZNF479, PKD1, POU4F3, NFS1, AHRR, PCDH11X, TICAM1, MKI67, RAF1, NES, GNA11, ARL6IP4, NUTM2A, SEC31A, PTPRC, SLC40A1, LETMD1, DEF6, EML6, PCDHB6, ECT2, MAD2L1BP, XAB2, LRFN1, CCDC74B, LY9, KIAA0825, TTC21B, RGSL1, EYA1, EP300, EEF2K, PPARA, OR1L4, OR2L13, KRTAP4-11, PPDPFL, GPR107, KLK11, DTD2, RBSN, OR51S1, CCDC185, DOCK8, FLII, KCNC1, CFTR, GHSR, NTAN1, AP3M2, CATSPERG, IFT27, LRRC45, ZNF45, KRTAP10-6, ZNF160, ZNF543, LRRC55, NCAM1, C1QC, C1QBP, OSR1, DOCK11, TTN, MAGEA4, ZNF362, TXNDC11, ADAMTS18, NXPE2, PDZD2, ZC3H7A, TRIM77, ZMAT2, SLC16A4, NSF, USP20, FREM1, DSG2, SAXO6, PTGDS, BPIFB4, CYFIP1, GSX2, FAP, TIGD7, CTIF, SRGAP1, RCC1, RGS12, ARMC9, DDX11, DACT2, TSHZ2, COL4A2, ZNF92, XIRP1, ME3, TMEM200A, MYO18B, TSPAN8, CIDEA, KAT2A, PLA2G4E, STARD9, OR10J5, C8A, PRX, MAP9, TCL1B, KBTBD12, NEK4, CLIP3, TPSAB1, ASXL3, MTARC1, PPP1R2, MDK, ZNF506, DCAF5, NIBAN3, FASTKD2, L3MBTL4, AKR7A2, H3-3B, UGT2B11, PTEN, SH3TC2, ECPAS, KRTAP4-9, PRAMEF11, XPO6, NBPF20, ADIPOR1, E2F4, MAGED2, TINF2, CYP2D6, ZNF341, FAM47A, PAG1, ACTN2, OR2T3, PCSK4, HS3ST3A1, MARVELD2, SLC16A3, NUTM2F, BIRC5, WIZ, ANKRD30B, MARCKS, POU4F2, KCNH5, CMTM5, CACNA2D4, MR1, GTSE1, UBC, SLC22A9, BCL11B, NF1, RSBN1L, ZNF302, RBP5, CACNA1B, SCGN, LILRA5, LHFPL3, PCBP1, ZSCAN5B, SOX5, COL12A1, FGFR1, BLTP1, ARID1A, PLEKHA7, ZNF853, BATF3, TMEM145, ITGA7, PTPRM, DGKD, SETD2, KRT13, TXNDC2, TMEM44, EPPK1, ZNF260, PARP14, COQ5, POLR1C, HERC1, PDE4C, PAPSS2, MCOLN1, CNTNAP2, C19orf25, GSTK1, CACNA1D, KCNIP3, TSEN2, GSTO1, LYVE1, EPCAM, MST1, ACY3, PP2D1, CEP41, IFT172, RHPN2, GFRAL, WDR87, HOXD9, MTCL1, PARP6, NINL, FCRL1, RRAGA, MYO15A, NUDT15, CNKSR3, ADGRV1, MEF2D, ZNF25, AFF3, C1S, BCLAF1, CD93, APOL3, OR10J1, PTGS2, SP6, RAG1, SDR39U1, UNK, ZNF727, TBC1D23, BRINP3, PIP4P2, AMER1, ARHGAP10, LRP2BP, DYNC2I2, OSTC, ACP3, RBL2, DLG3, CCKBR, UNC80, FBXO17, ASTE1, NRG1, SIPA1, XPO5, CNGB1, ADAT1, BTNL8, ITPRIPL1, MAN2B2, HUNK, WRN, HMGXB4, OR10H1, MAMLD1, SLC16A5, PTGES3L-AARSD1, DNAH11, SVEP1, RYR1, TENM3, ERICH6, RBMX, HRCT1, POTEJ, CTSG, LRRTM4, ZNF730, PDE8B, COL5A1, TCEA3, FCN3, EBPL, CCDC40, IZUMO2, ASPM, FBH1, GUCY1A2, ACP7, PIDD1, LSR, SLC6A20, PCDHB12, MFSD1, NUAK2, GLI3, HIP1, NQO1, SRP14, FER1L5, ZNF433, CELA3B, LIMCH1, TMEM175, CACNA1A, RRM2, NOS2, DLGAP1, TMEM259, XRCC5, RPS15, NCCRP1, APOC4, FAM20C, N4BP2, C3orf70, CPXM2, MTCL2, HDAC6, PRAMEF2, KRTAP10-9, PINK1, CHST2, GALNS, FAT3, SCN5A, CEP350, TG, SMPD1, CARD19, SCARB1, PLA2G4D, VKORC1, PGM2, PDHX, PRKCQ, NFIL3, ADAM11, RALGAPB, LDHAL6B, ADGRA1, SORBS2, CIT, KATNBL1, PLEKHM1, DNAJB5, MBD5, SPNS1, P2RX3, GNAS, TRDN, TCF4, ERCC3, OSR2, COLEC12, GRIP2, DOCK3, LRRC39, TNS3, GAS2L3, GYG2, DST, P2RY12, ITGB4, MARK2, SEMG1, HIPK3, CDK11B, RPS10-NUDT3, MED29, PRR27, PYHIN1, ANKRD9, SETDB1, CENPN, CCDC191, TMEM131, FAN1, HIVEP3, WFIKKN2, PABPC1, SRPX, AXIN1, INPP5J, AKR1B10, CPSF7, NR5A2, MLXIP, FBXL2, ATRIP, OR10G4, APOA1, SPIN2B, MDN1, ICE1, ANKRD36, ATXN7L1, TRIM3, ZNF383, PRPS1, NCF2, BAZ1B, ZNF607, LCLAT1, PSRC1, MBOAT7, CACNA2D2, STAG1, IRAK4, RTEL1, ZNF34, RPLP0, CAPN13, RPSA, EDEM1, ZNF583, SYCP2L, RHBDD3, GCC2, GSE1, LENG1, SLC10A3, RBM10, TAS2R46, NEU4, POU3F2, SLC25A32, ATP2C1, PRPF19, ANO6, APBA2, NRCAM, WASHC3, CTNNB1, GYS2, NOTCH3, LAMB4, NLRP2, PAXIP1, UTS2, SLC11A1, BPTF, KLHL11, POTEE, SEC16B, EBF1, TGM6, AKR1B1, CYGB, OR10V1, ZNF439, MAP3K5, ITGB1BP1, HTR3A, SMARCA4, ATAD3A, RB1, TRAPPC10, GLP1R, TRABD2A, EXO1, ETV3L, GNAQ, ST8SIA6, FOXL2, PREX2, PCDHB7, TNNT3, SPRED3, KCNS3, KDM5C, OR52R1, RSF1, NEB, MIPEP, MTBP, HIC1, MTMR10, TBX1, ACAD10, MRPL48, PLAAT1, ZNF763, SLC39A11, ZFYVE1, GOLGA6C, BAHCC1, SEPTIN8, SATB1, ZNF415, NYAP1, STC1, PLXNA1, ASH2L, PRR5L, SPMAP2, MPZL1, KCNIP1, TARBP1, NCAN, TBC1D3G, PIK3C2B, SRPK3, MSI1, MMEL1, TAS1R2, CDK5RAP2, TGFBR3L, FKBP15, LHX4, GOLGA8B, NLRC5, EML5, ATR, TNRC6B, CERKL, SCN7A, PDE6A, SETMAR, CD207, VPS13D, CCDC85A, CES3, SLC22A8, GOT1L1, ENTPD3, OTUD7B, PCDHB10, TSC22D1, KCNQ1, CASR, ANGPTL3, SCNN1D, DCUN1D4, LIG3, FAM186A, IVL, TCOF1, IL2RA, RBMXL1, ZNF492, CECR2, ZNF703, OLIG1, CAPRIN2, FAM222A, INS-IGF2, CTSB, IGDCC4, USP19, TRIML2, ANKDD1B, RFPL3, RPTOR, OR10A2, FBXL18, GRIA4, PARD3B, SYNPO2L, AP3D1, CDH18, XPNPEP2, MTMR6, RRP12, ITGA8, BORCS8, MYT1L, POP1, CSMD2, BTBD17, CCDC30, FRMPD3, SHANK1, DTYMK, VWDE, EML2, MYH15, P2RX6, STAB2, ATP6V1B1, ZNF236, CD55, ETF1, LRSAM1, BCAR1, PLEK, KDM5B, INPP4B, AMBP, RPGRIP1L, JAK1, ZNF385B, HYDIN, ELP4, APOH, ANKRD36B, TRIM49C, DLG4, PABPC3, VPS13C, ANKRD18B, SLC8A3, MTO1, SP2, NDUFAF3, PRB2, ZNF678, GOLGA6A, CCT3, LIF, B3GAT1, SYT2, DNMT1, HPS1, CERS5, ANKRD24, FAM3D, TNFRSF19, FIG4, ARHGEF10L, MEIS3, CD300E, USP36, LRTM3, GNB2, BRME1, C1R, TMEM181, ALG5, MUC5B, MAOB, KLK8, ELK1, STOX2, MANF, RGS3, EVX1, KRT18, LILRB2, STRN, ARHGAP31, SPAG17, TAS2R43, CDH13, ADRB2, ARID4A, NALCN, EIF4E, GZF1, CACNA2D1, TNRC6A, MAGEB3, SLITRK4, PAK2, CYP4B1, EHD3, TMEM45A, RHOB, OLFML2B, TMTC1, PCDHB2, NCOA6, DNAH9, SCN10A, CHRNB1, SH3YL1, CROT, TACR3, BRSK1, PDE1C, SUPV3L1, FHL2, NUMA1, TBCD, VKORC1L1, SERPINA3, MAP2K7, SETD1B, ADAMTS9, LRCH4, IGDCC3, GPR85, IL10RA, TNNT1, FCMR, RIMS2, PCDH19, OR10R2, BMPR2, IGSF10, HP, LGALS9, RDH10, CWH43, SMARCA1, ADISSP, ARFIP2, XKR6, AMER3, TAF7, LGR4, RNF17, MYO18A, ASCL1, DYNC1H1, SETBP1, GALK2, KISS1, LAMA2, OR13J1, ANKRD30BL, SLC38A10, EYS, GOLGA6L10, AP1G1, TREH, CR1L, LAMB1, EIF5B, KIF1B, ALAS1, ZNF229, FGFRL1, TMEM92, KCNJ6, NPHS1, SMAD3, ZNF268, SLC25A28, KLC4, RAI1, FOXO3, ZNF165, MUC16, TMEM45B, OR4K5, CAPN6, OR6F1, IGF2BP1, EPC1, SPEN, MYOC, THBS2, MDGA2, DLG1, ZBTB7A, TRIP6, IFI16, TERF1, SELENBP1, PHYHD1, PLOD3, FGA, QTRT2, BTN3A1, CELSR2, TACC1, GC, HMCN1, AGAP3, HEXD, IMPG1, EHBP1, DCAKD, PRSS48, FZD10, STAG3, COL28A1, KPNB1, PHF3, ZNF701, SPRYD7, KDM4B, TMCC3, MAST4, SLC26A2, MEF2C, OR5D18, CEBPZ, CLU, FN1, BCKDK, SDHA, PTCD1, NCOA3, DHX38, TRIB3, ZBTB35, ST7L, SLC4A8, PSMD7, CTNND2, ARID3A, DSC2, OR8K1, COPS7B, ZNF354A, TFAP2D, AMPD1, KLHL2, HRG, ACAD9, SAG, FBXO21, OR2M2, CASP5, ARHGEF19, PLCD3, RPS15A, PTPN12, PLAGL2, KRT4, TRPC4AP, GLT6D1, TMEM250, NSRP1, KDM6A, ZNF667, DNAI1, PNMA2, KCNA6, AREL1, PLCB1, CKAP2L, PRH2, PRRC2C, CPEB3, KDM6B, POU4F1, GDPD2, CBFA2T2, ASAH1, ASB14, LYPD3, NRAS, BRD7, ZFR, WASHC4, FLG, ANKRD62, JARID2, IL20RB, RBPMS2, SH3BP1, RBM17, AGTPBP1, COL9A2, ANKFN1, POLE, SLC34A2, SERPINB10, ELOA2, ZFPM1, N4BP2L2, SDE2, H2AC20, OR2M5, GPR42, EXOC3, SAE1, AASDH, ASTN2, VEZF1, RASSF4, LILRB4, KCP, GP6, PXDNL, LSP1, SGCD, BRDT, CACNA1G, CTNNBL1, TSACC, TRIML1, APOB, TGIF2LX, GAL3ST4, ERBB2, SPMIP5, TSHZ1, GNAI3, KCNH1, DLGAP2, ESF1, RRP9, RHOT2, EMILIN1, VIP, LILRA6, MYO5C, SIPA1L3, CLEC4D, SLC34A3, HEATR9, SIX2, LINGO1, ITGAE, ARHGAP33, ANAPC1, PAX4, HIVEP1, TRPA1, ROBO1, SYNE1, ZNF17, CYP2A7, FRMPD1, NUTM2D, ZKSCAN7, NPIPB5, CHERP, COMMD2, RYR2, CFAP53, LRRC24, AFDN, MSH3, CCL4, GK, COG5, KLK6, FAM3A, MAFK, ZIC4, SLC25A5, PLAAT5, IFNA2, VRK3, CCNJ, CHID1, CDH5, BTK, RPP30, DNAAF9, SPAM1, MLLT1, LCE1D, NSD1, OR8U1, LSM12, PPP1R3A, LRP2, MARCHF10, GBA2, HCN2, TLCD2, RBM5, SSTR1, EEF1AKMT2, WNK2, RFX8, ZNF717, SAMD4B, ZNF221, APOA2, RNF145, GPR142, ATOH8, NBPF10, ENPP6, QRICH2, USP8, ZNF90, SOX17, HDAC1, SALL1, OR52B6, NUDCD3, KCTD2, HELLS, CHD6, TUT1, NFATC3, CCAR1, TRPS1, ABCC11, XKRX, KRTAP5-5, ITGB6, LRRC3B, PKHD1, ATP2A1, CHEK2, ARMC10, SOX11, MPRIP, ESAM, RET, RHBDD2, ZNF429, MRPL44, PLCH2, IPO13, PLD3, PTDSS2, KHDRBS1, TEX2, PIGG, RASAL2, PTGDR2, POTEM, APC2, ZNF540, ROS1, CILP, KCNJ14, FBXL13, UBE3B, TLR5, DOCK6, MPPE1, TBX15, HMBOX1, OR7G1, CAMK1D, GPR65, TBC1D32, CPLX3, NOSIP, SERPINF1, GAS1, KCNK6, CD3D, ANKRD30A, ZNF546, C1QTNF9B, ADAMTS2, BAX, NCOA2, ARL6IP5, NBPF1, PCDH17, JAM2, PTPRU, ZNF585B, TRIM69, EPHA10, ARFGAP1, MYBPC2, CC2D1A, GART, KTN1, TMEM176A, TTLL11, CSF3R, SPATA16, ABCA1, POU6F2, TNS1, FMNL1, KRTAP9-8, TTC9C, GRM8, YTHDC2, KRTAP9-7, NCKAP5, SRPK1, WSCD2, MAML1, RNPEP, EPHA6, SLC13A4, ZNF521, ZIC3, BTG3, SUFU, SLC38A12, SNX31, LPA, SYN3, DCLRE1C, KLHL36, PGC, PTPN23, CACTIN, ECI1, DAPL1, CDK16, SASH1, NBPF14, SYNPO2, UBE2D4, MMP9, DHH, CLN6, ID4, USHBP1, LARP1, TMEM220, GRIK1, DYDC2, RAD50, CALHM3, CARMIL1, MRGPRX3, TMEM260, CNTFR, OR3A2, CDK13, MAP4K1, MACF1, OR2B11, FOXP4, EHD2, OR5M3, KHDRBS2, LARP4B, ZNF208, PHF10, CGA, FBXW10B, ATP12A, ITGA11, FGFR2, UBXN4, MS4A6A, FAM43A, FKBP10, ZDHHC19, BCAT1, SERPINI2, ABCB9, MTUS1, CAMSAP1, ARHGAP42, GZMM, DMBT1, CARM1, FMNL2, FAF2, PRR23A, SLC17A4, LYZL2, PGAP6, PTH2, SLFN13, KLHL28, SEPSECS, MCL1, MAST2, KANSL3, ABCC6, MSH6, DHDDS, CLEC18B, KCNH6, BEST3, FAR2, ZNF195, HRC, DHX57, LILRA2, NOP2, EPHB3, PCGF2, LRRC4C, FAM149B1, TP53, ALG13, TIMM50, PPP1R14A, CPO, GPATCH1, ZAN, GRAMD2A, FLNB, WDTC1, SCAF11, BICRAL, ZNF649, PRR16, CLTCL1, ADCY8, PCDHA3, ZC3H14, GAREM1, ABCA12, POR, OOSP2, SPATA22, NPIPA5, ATP4A, RSAD2, DSCC1, TFAP4, MICAL2, PDZRN3, CST7, CSMD1, LOXL4, CCR9, ACADSB, NFAM1, DCAF11, CCDC190, TSPAN5, ITIH4, GDF11, DCHS1, ITPR3, NUP153, WNT10B, BTN3A3, RPUSD3, COL11A1, APOBEC3G, ADAMTS8, RIMBP3, GPRIN2, NCOR1, PRR11, HDC, FBXW10, TST, PADI1, ARHGEF5, PKD2, VEZT, SRRM4, TRIM63, MEFV, CDH6, CMSS1, PREX1, FAM184A, KCNN3, OR9Q1, TEX14, PRICKLE4, RBM45, BNIP5, CAPN9, SIPA1L2, PLA2G15, ZNF530, TCF20, MRPL20, CCNJL, USP6, CYB561D2, PLEKHH2, ZNF786, PACSIN2, PLEC, ZNF98, CCDC141, PLA2G4F, MPZL3, KRTAP9-2, DNAH17, TTYH1, RFPL4A, ZNF587B, MST1R, PRKCSH, STAP2, FREM3, F11R, ZNF254, PHLDB2, LIM2, SYNE2, GNA15, CBFA2T3, ZNF585A, RELCH, ZBTB49, PHOX2B, IL25, FLOT2, GDE1, ZNF343, IFI35, DLG5, CELSR3, IGF2BP3, SLC1A6, EDF1, USP42, NOMO1, USP25, ODAPH, FMNL3, DSC3, THAP11, NOTCH2, LPL, PRSS16, ACHE, AMPD3, LEMD3, CNPY3, PLA2G4B, DEGS1, TUBA3D, CEMIP2, SLC30A10, PTTG1, HYAL4, CR1, DDAH1, DYNAP, CYP11B1, CIMIP1, TNIP3, COL17A1, MEGF6, MYL10, OTOP1, EPHB4, TF, GBF1, HOXD11, MTMR11, PCARE, SPEG, SCN4A, IGHMBP2, NHSL3, GANC, LPP, DGCR6, CPLANE1, PCNX2, OR4K15, SQSTM1, OR10S1, STAR, OR8G5, NCF1, ABCA13, CTTNBP2, ARHGAP8, ACY1, FMN2, BUD23, KIF20A, UMOD, ATF3, MYB, FAM32A, ARAP3, SLIT1, SLC9B1, SP140, SCG2, PI15, PNPLA5, COL6A3, ATG4B, ARF4, ALPP, EGFLAM, OTOG, SHROOM2, HERC2, FFAR2, COLQ, HELZ2, KCNV1, GGT5, EEF1G, SSR1, LIX1, GCKR, SNCAIP, KIDINS220, SEC31B, ZNF850, ABCF3, VCF2, INO80C, TTC19, RNFT1, GFM1, COL4A5, KLHL32, GCDH, CBLB, ADAM21, PRPF39, DYNLT5, GPR27, GLYATL1, LYST, SLC2A11, PCDH7, NR2C1, ITGB8, ATP2B2, MPPED2, ZNF395, ALOX15, ANKLE1, CCR2, ZNF350, ZNF714, DGKZ, HK1, ADAMTS7, KRTAP10-4, WDR11, CHAMP1, CAMKV, ABCA2, EVPL, CPSF3, TLR2, MYO7A, KIF7, CUX1, STK32B, PEBP1, RPS3A, CEBPB, IREB2, PTPRT, ZFHX3, NOLC1, PCDH15, ROCK1, RASAL1, NUTM1, ESRRA, PRKD2, DNAJC1, PRPF38B, DPP7, ZNFX1, CHD1, DCC, DIRAS1, NPIPB15, ANKRD53, AGBL1, KAT6B, RGS6, SLC15A2, MAP1A, SRGN, PSEN2, CYP2A6, EMCN, POM121C, CDK10, ROBO4, ABCC10, MAMDC2, ITGAL, CLEC6A, ST14, TPTE2, ACTL10, NEK11, USP17L10, ATP6V0A1, ABCA6, SLC33A1, WNT2, PCNX1, SMC3, COG6, TRAPPC9, CACNG7, CD48, MYO9B, MS4A15, TLR4, TTC7A, DCST1, GOLM1, ARHGAP25, BOD1L1, MNS1, LGI2, MMP11, ZBTB38, LRGUK, CYB561D1, POLR3GL, ITPK1, HSPA6, RPN1, ZNF214, CORO7-PAM16, PRPF8, MRGPRX1, SIGLEC10, PTPRR, FBL, OR2L3, ANK3, HLF, FOXD4, TGM5, DNASE2B, RAB22A, CHGA, ITPR1, ZNF776, POLG, IRAG1, KCNA7, PRDM4, DLX3, BDP1, HLCS, CNST, SOX30, CMTM6, ALOX5, NLGN1, COL19A1, PARD3, EXOC3L2, SLC25A14, ERRFI1, NLRP8, MYLK, RANBP2, IL1RAP, KIAA1217, ELFN2, SMIM21, KRTAP19-6, USP48, PLXNB2, CADM1, IQSEC3, GRHL3, IL18BP, SEMA4A, MGAM2, IRS2, MCPH1, APC, TRIM64B, RAPGEF6, C1orf210, RBM6, PTPRN2, SIGLEC6, ANO8, SEC24B, EIF6, FRG1, TBL3, PIEZO1, SERINC2, AIRIM, MYO1G, PSAP, TRIP12, ASB9, OR51M1, ZNF85, FAM47E-STBD1, CNGA1, DMXL2, UBE3C, ADAMTS12, BCAS4, TAF11, GATA6, DNAJC16, XPO7, GALNT5, LRRK2, PPP1R9A, ZNF41, CD28, OR5M11, CFAP57, CPNE7, AFG2B, ECT2L, OBSL1, TBC1D22A, MYO1D, IFT56, PYCR2, ANXA1, DENND3, GPN2, OR2T5, CLCNKA, KRT2, BCL11A, HGD, PCSK1, ATP2B3, ZSWIM2, UNC45A, EXOC6, AFAP1, TRAK1, KNL1, DYNLRB1, GPHN, ZNF483, CSPG4, CORO1B, HSF5, ALB, ZNF43, NPFFR1, ABRA, ANKLE2, RELN, DNAH10, IFNGR1, DCHS2, OR8D2, TSFM, NCKAP1L, RRAGD, RPRM, SLC37A1, RAB3GAP2, PPM1M, CREBBP, GRK7, TPSD1, ECD, LEFTY2, CNOT9, HINT1, ZNF292, PCDHGA6, KLK1, RPGRIP1, PDE1A, RIN3, SLC60A1, PUM1, BBS9, PARP9, ACYP2, RRP7A, GYPA, FAM86B1, ASL, MINDY4, RAPH1, C12orf56, ECHDC3, UVRAG, ADCY7, EVPLL, KCTD10, ARHGAP30, SLC35F1, ABCG8, PGA5, IFT122, MYH11, EWSR1, KLHL40, LRP5, KIAA0586, TEP1, APP, RPL11, AEBP1, PGBD2, MFAP4, OLFML2A, UBE2J2, ILF2, ATRX, KRTAP9-6, CABS1, VCF1, ARK2C, GRIA1, ARID2, TENM4, ADGRL3, FAM186B, C11orf96, IGFN1, PCDHA5, FAT2, TAB1, ETS2, GMNC, G3BP2, SEL1L2, DCXR, IFITM10, TBC1D30, SYT4, METTL2A, NEBL, SELENOF, ZNF551, LAMC3, OR5AP2, CES4A, MUC2, MAGED4, OR1J1, CHD5, USP3, GLIS1, TKFC, DBNDD2, CDKN1C, ZDHHC11, OR10A5, ZFX, SLC24A1, ZNF91, SSH1, DCLK1, RPL32, SARDH, TDG, BEX3, CPLX4, NPIPB11, GPNMB, GRIK4, CEP126, NOP10, PCDHA6, SLC49A3, CNTN1, PROX2, LTBP3, DCAF8, AQP12A, FRYL, CHD9, LRP10, PRDM15, ATM, UBR3, PLEKHA2, STARD10, ANK1, SLC22A24, ADAMTS1, GBP3, PLXNA4, NPC1, MCF2L, ADCY5, NELL1, KRT7, AQP7, SUSD5, CIC, ITPRID1, RHBDF2, TPCN2, TSC2, PHACTR1, FRAS1, IL32, OR4S1, SUMF1, GARRE1, SIMC1, SORCS2, KMO, PRR5, EDNRB, SDSL, ZFP3, SPI1, ARFGEF3, DCTN1, SLC49A4, ZNF267, TP53BP1, MAN2B1, PLPPR5, PRNP, HNF1A, DIRAS2, RGS22, DIP2C, OR4C5, CTTN, XRN1, DNAH3, LRG1, KIAA0319L, ILDR2, SESN2, ENPP7, TUBGCP5, STAM2, NAV3, FMN1, DENND2B, TCHH, TUBB8, KSR2, KLHL4, ADAMTS16, SEMA5B, URB1, BRPF3, FKBP9, RFWD3, SUMO3, KMT2A, BOD1L2, GINS3, CEP89, ZHX2, BIVM, FAM184B, TXNRD1, RTL6, IFNL1, TNN, PRODH2, OR51D1, FARP1, CDC27, OR5H6, RBBP5, NELL2, FTH1, DNAJC11, RAB11FIP5, MAP4K3, SHPK, TMEM67, IKZF4, DENND4B, ZNF721, JSRP1, TDRD1, RETSAT, MSANTD3, NUP214, CYP3A43, NUTM2G, HIPK4, ERVV-2, TMEM135, TERF2IP, ZBTB41, POSTN, COL15A1, TMC6, MED19, ZNF875, ARHGAP24, MUC17, SULT1C3, TYRO3, AFTPH, SLIT3, MIMS1, POMZP3, TMC1, GFM2, SLC6A16, SERF1B, OR2T34, B3GAT3, ZFP28, TRRAP, FAM180A, PIP4K2B, PLD2, MAGI1, GXYLT1, PGAP1, IFNLR1, ZNF646, CDH26, B3GALNT1, MAPKAPK3, PARP4, GLDC, ADCY10, NEURL4, RUFY2, KIF5A, HEATR1, SLC52A3, PUS7, KIF23, BRD9, H3C2, UNC79, TEPSIN, NOS3, RASSF5, DAAM2, NPY1R, TRIM28, FLNC, CHRNB3, FHOD3, BBS7, FOXJ2, PPP2R5C, MIA2, RNASEH1, DOP1B, DNAH7, DISC1, MBP, GABBR2, AIM2, ACO1, PCDHA1, AR, PSD2, PMEPA1, DPPA3, ZNF695, OR52N4, CACNA1C, GUCY2D, MAP3K4, RBM39, UHMK1, TDRD6, TLE2, MATN1, ZNF384, RFX6, FAM124B, VPS18, CABP5, KCNQ3, IQSEC2

Column: fmolb-08-800679.nxml--Gene
Caption: 2/117, AXIN1 (1.7%, 2/117), IRS2 (1.7%, 2/117), MCL1 (1.7%, 2/117), and MYC (1.7%, 2/117) (**Table 2**)  Summary of frequent gene variation in HCC detected by targeted sequencingTP53TSC2RB1EGFCTNNB1BRCA2NTRK3LRP1BAXIN1IRS2MCL1MYC
Genes (12): TP53, IRS2, EGF, MYC, MCL1, CTNNB1, BRCA2, NTRK3, RB1, AXIN1, TSC2, LRP1B
